Paper: PMC6312054
Source: Rummagene, which extracts columns of genes from supplementary tables. Genes are given as human symbols even where the study used another organism, and not in the table's order.

Column: cmar-11-323.nxml--Genes
Genes (10): COL1A1, CXCL1, CXCL2, GNG4, KIT, LPAR1, MMP3, NPY, NPY1R, TIMP1
